Paper: PMC13802328
Source: Rummagene, which extracts columns of genes from supplementary tables. Genes are given as human symbols even where the study used another organism, and not in the table's order.

Column: v1.xml-Table_1-Gene
Genes (26): ACTA2 ACTB ADIPOQ BAX BCL2 BMI1 CD44 CDKN1A CDKN2A DCN DNMT1 DPT EGF EZH2 FGF2 GDF11 HBEGF HGF LMNB1 NAMPT PPARG SIRT1 SIRT3 SIRT6 VEGFA XRCC6

Column: v1.xml-Table_2-Biological_Process
Genes (9): EZH2 GDF11 HBEGF LMNB1 NAMPT SIRT1 SIRT3 SIRT6 XRCC6

Column: v1.xml-Table_4-Biological_Process
Genes (6): GDF11 HGF PPARG SIRT3 SIRT6 VEGFA
